Paper: PMC4833934
Source: Rummagene, which extracts columns of genes from supplementary tables. Genes are given as human symbols even where the study used another organism, and not in the table's order.

Column: 12884_2016_Article_862.nxml--5_F
Caption: The MCSRS was translated and adapted in accordance with previous recommendations [3**1**]  Psychometrics factors by exploratory analysis factorial and theoretical model by Goodman et al. Rotated loading matrix to models from two to six factors. N = 304F7F8F9F10F3F4F5
Genes (5): F5, ATP5PF, F7, F3, F8

Column: 12884_2016_Article_862.nxml--6_F
Genes (6): F5, F10, F3, F8, F9, F7
